Paper: PMC3700900
Gene lists read by software from the paper's tables and supplementary files (Rummagene). Names were converted to human gene symbols, whatever the organism studied; row order is not kept.

Column: pone.0068822.s014.xlsx-OMIM_CNV-gene
Caption: in disease. A set of 149 CNV consistent loci spanning OMIM genes were obtained (**Table S2**)  Set of 149 CNV consistent loci spanning OMIM genes. (XLSX)  Click here for additional data file
Genes (122): ABCA1, ABCB11, ABL1, ACACA, AKR1C4, ANK2, ARHGEF10, ARSB, ATXN2, BBS9, BCR, BMPR2, BSG, BTNL2, CACNA1C, CCDC50, CD2AP, CFAP57, CFHR1, CFHR3, CLCNKA, CNGB3, CNTNAP2, CRPPA, CXCR1, CYP2A6, DAB1, DAZL, DCC, DIP2B, DOCK8, DPP6, EFEMP2, EGF, ESR1, ETV6, EWSR1, EYA1, EYA4, EYS, FAM20C, FGFR4, FKBP5, GABBR2, GBE1, GHR, GLRA1, GP6, GRHL2, GRIK2, HFE, HLA-A, HLA-C, HLA-DQA1, HLA-DQB1, HLA-DRB1, HMCN1, HPSE2, HYAL1, IRGM, ITPR3, KANK1, KIF1B, KLK4, LARGE1, LGI1, LITAF, LMNB1, MAML2, MAPK10, MBD5, MBL2, MCC, MCEE, MINPP1, MIPOL1, MUSK, MYO5B, MYO9B, NDUFAF2, NPSR1, NRXN1, P3H2, PADI4, PC, PCCB, PCNT, PDE11A, PDE4D, PDSS1, PKHD1, PLOD1, PRKN, PROKR2, PSTPIP1, PTPRO, RIMS1, RNF212, SBF2, SCN9A, SEMA3E, SLC1A1, SLC2A9, SLC9A9, SMAD1, SNRPN, TBX15, TJP2, TLL1, TMEM43, TP63, TPH2, TPM3, TPO, TRIM37, TUSC3, TYR, VANGL1, WIPF1, WNK1, WWOX, ZFPM2
